Source: Rummagene, which extracts columns of genes from supplementary tables. Genes are given as human symbols even where the study used another organism, and not in the table's order.

Genes (6): CYP1A1, MMP11, MMP13, MMP14, POU5F1, SOX2
Column: 42255_2022_558_MOESM14_ESM.xlsx-fig_s3f-gene_symbol

Paper: PMC9046088
